Paper: PMC12103430
Gene lists read by software from the paper's tables and supplementary files (Rummagene). Names were converted to human gene symbols, whatever the organism studied; row order is not kept.

Column: 12672_2025_2725_MOESM1_ESM.xlsx-1021_Panel_gene_list-1021_Panel_gene_list
Genes (1016): ABCA13, ABCB1, ABCC1, ABCC11, ABCC2, ABCG2, ABL1, ABL2, ABRAXAS1, ACACA, ACIN1, ACTB, ACTG1, ACTG2, ACVR1B, ACVR2A, ACVRL1, ADAM29, ADAMTS5, ADCY1, ADGRA2, ADGRL2, AFF1, AFF2, AFF3, AFF4, AGO3, AHNAK, AKAP9, AKT1, AKT2, AKT3, ALB, ALK, AMER1, AMOT, ANGPT1, ANK3, ANKRD27, ANKRD30A, ANKRD30B, ANKRD36B, APC, APEX1, APOBEC3B, AR, ARAF, ARAP3, ARFGEF1, ARFGEF2, ARHGAP26, ARHGAP29, ARHGAP35, ARID1A, ARID1B, ARID2, ARID4B, ARNT, ASCL4, ASH1L, ASMTL, ASPM, ASTN1, ASXL1, ASXL2, ATIC, ATM, ATP11B, ATP12A, ATP1A1, ATP2B3, ATR, ATRX, AURKA, AURKB, AXIN1, AXIN2, AXL, B2M, BAP1, BARD1, BAZ2B, BBS9, BCAS1, BCL11A, BCL11B, BCL2, BCL2A1, BCL2L1, BCL2L11, BCL3, BCL9, BCLAF1, BCOR, BCORL1, BCR, BIRC2, BIRC3, BLM, BMPR1A, BMPR2, BNC2, BPTF, BRAF, BRCA1, BRCA2, BRD2, BRD3, BRD4, BRINP3, BRIP1, BRSK1, BRWD1, BTK, BTLA, BUB1, C1QA, C1S, C3orf70, C8orf34, CACNA1D, CACNA1E, CADM2, CAMTA1, CAPN7, CARD11, CASP1, CASP8, CASQ2, CBFB, CBL, CBLB, CBR1, CBR3, CCNA1, CCNB3, CCND1, CCND2, CCND3, CCNE1, CCT3, CCT5, CCT6B, CD22, CD274, CD33, CD5L, CD74, CDA, CDC73, CDH1, CDH11, CDH18, CDH23, CDK12, CDK13, CDK4, CDK6, CDK8, CDKN1A, CDKN1B, CDKN2A, CDKN2B, CDKN2C, CEBPA, CHD1, CHD1L, CHD3, CHD4, CHD6, CHD8, CHD9, CHEK1, CHEK2, CHFR, CHI3L1, CHN1, CIC, CIITA, CILK1, CKS1B, CLCC1, CLDN18, CLP1, CLSPN, CLTC, CNOT3, CNOT4, CNTN1, CNTN5, CNTNAP1, CNTNAP5, COL1A1, COL26A1, COL2A1, COL5A1, COL5A2, COL5A3, COPS2, CPS1, CREB3L1, CREBBP, CRKL, CRLF2, CRNKL1, CRTC1, CRYBG3, CSF1, CSF1R, CSF3R, CSMD1, CSMD3, CSNK1A1, CSNK1G3, CSNK2A1, CTCF, CTLA4, CTNNA1, CTNNA2, CTNNB1, CTNND1, CUL3, CUX1, CYBA, CYLD, CYP19A1, CYP1A1, CYP1B1, CYP2A13, CYP2C19, CYP2C8, CYP2D6, CYP3A4, CYP3A5, DAXX, DCC, DDR1, DDR2, DDX3X, DDX5, DEK, DHX35, DHX9, DIAPH1, DICER1, DIS3L2, DLC1, DMD, DNAH6, DNAJC11, DNM2, DNMT1, DNMT3A, DOCK2, DOCK7, DOT1L, DPYD, DRGX, DTX1, DUSP22, DYSF, EBF1, ECT2L, EEF1A1, EGFR, EGR3, EIF2AK3, EIF3A, EIF4G3, ELAC2, ELF1, ELF3, ELF4, ELL, ELMO1, ELN, ELOC, EME2, EML4, EMSY, EP300, EPAS1, EPC1, EPCAM, EPHA1, EPHA2, EPHA3, EPHA4, EPHA5, EPHA7, EPHB1, EPHB2, EPHB4, EPHB6, EPOR, EPPK1, EPS15, ERBB2, ERBB3, ERBB4, ERBIN, ERCC1, ERCC2, ERCC3, ERG, ERRFI1, ESR1, ESR2, ETS1, ETV1, ETV5, ETV6, EWSR1, EXT1, EXT2, EZH2, EZR, F8, FAM131B, FAM135B, FANCA, FANCC, FANCD2, FANCG, FANCM, FAP, FAS, FASLG, FAT1, FAT2, FAT3, FAT4, FBXW7, FCGR1A, FCGR2A, FCGR2B, FCGR3A, FCRL4, FGF10, FGF14, FGF23, FGF3, FGF4, FGF6, FGFR1, FGFR2, FGFR3, FGFR4, FH, FKBP5, FLCN, FLG, FLI1, FLNC, FLT1, FLT3, FLT4, FMN2, FMR1, FN1, FNDC4, FOXA1, FOXA2, FOXL2, FOXO3, FOXP1, FOXQ1, FRG1, FRMPD4, FUBP1, FUS, FXR1, FYN, FZD1, G3BP1, G3BP2, GAB2, GABRA6, GALNT12, GATA2, GATA3, GFRAL, GIGYF1, GKN2, GLB1L3, GLI1, GLI2, GLI3, GMPS, GNA11, GNA12, GNA13, GNAQ, GNAS, GNG2, GPC3, GPX1, GRB7, GRIN2A, GRM3, GSK3B, GSTM5, GSTP1, GUSB, H1-2, H1-3, H1-4, H2AC11, H2AC16, H2AC17, H2AC6, H2BC11, H2BC12, H2BC17, H2BC5, H3-3A, H3-5, H3C2, H4C9, HCLS1, HCN1, HDAC1, HDAC4, HDAC9, HECW1, HERC2, HEY1, HGF, HIP1, HLF, HMCN1, HNF1A, HNRNPDL, HOXA11, HOXA13, HOXA3, HOXA9, HOXB13, HOXC13, HOXD11, HOXD13, HRAS, HSD3B1, HSD3B2, HSP90AA1, HSP90AB1, HSPA8, HSPD1, HSPH1, IDH1, IDH2, IFITM1, IFITM3, IFNG, IFNGR1, IGF1R, IGF2, IGF2R, IGLL5, IGSF10, IKBKE, IKZF1, IKZF2, IKZF3, IL1RAPL1, IL21R, IL6, IL6ST, IL7R, IMPG1, ING1, INHBA, INPP4A, INPP4B, INPP5D, INPPL1, IRF2, IRF4, IRF6, IRS2, ITGB3, ITK, ITSN1, JAK1, JAK2, JAK3, JARID2, KALRN, KAT6A, KAT6B, KCNJ5, KCNQ2, KDM2B, KDM3B, KDM5A, KDM5C, KDM6A, KDR, KEAP1, KEL, KIF5B, KIT, KLB, KLF4, KLHL6, KLK1, KMT2A, KMT2C, KNSTRN, KRAS, KRTAP5-5, L3MBTL1, LAMA2, LCP1, LEF1, LGALS8, LIFR, LPP, LRP1B, LRP2, LRP4, LRP5, LRP6, LRRC7, LRRK2, LRTM3, LSMEM1, LYN, LZTS1, MACF1, MAD1L1, MAGI2, MAGOH, MAML2, MAML3, MAP2K1, MAP2K2, MAP2K4, MAP3K1, MAP3K13, MAPK1, MAPK3, MAX, MCC, MCL1, MCM3, MDH2, MDM2, MDM4, MECOM, MED12, MEF2C, MEN1, MET, MGA, MIB1, MIOS, MITF, MKI67, MLH1, MLH3, MLLT3, MLLT6, MMP11, MMP2, MN1, MNDA, MNX1, MPL, MPO, MRE11, MRTFA, MS4A1, MSH2, MSH3, MSH4, MSH6, MSN, MSR1, MTHFR, MTOR, MTRR, MUC5B, MUTYH, MYB, MYBL2, MYC, MYCL, MYCN, MYD88, MYH10, MYH11, MYH14, MYH9, MYO3A, NAP1L1, NAV3, NBN, NBPF1, NCAM2, NCF2, NCF4, NCK1, NCOA2, NCOA4, NCOR1, NCOR2, NCSTN, NDRG1, NDUFA13, NEB, NF1, NF2, NFATC4, NFE2L2, NFE2L3, NIN, NKX3-1, NLRC3, NOD1, NOS3, NOTCH1, NOTCH2, NOTCH3, NOTCH4, NPM1, NQO1, NR1I2, NR2F2, NR4A2, NRAS, NRP2, NRXN1, NSD1, NSD2, NSD3, NTHL1, NTM, NTRK1, NTRK2, NTRK3, NUMA1, NUP107, NUP210, NUP98, NUTM1, NUTM2A, OBSCN, OGDH, OMD, OPCML, OR11G2, OR2T4, OR4A15, OR4C6, OR5L2, OR6F1, P2RY8, P4HB, PABPC1, PABPC3, PAG1, PAK1, PAK3, PALB2, PARP1, PASK, PAX3, PAX5, PAX7, PBRM1, PBX1, PC, PCDH18, PCK1, PCLO, PCSK6, PCSK7, PDCD1, PDCD11, PDCD1LG2, PDE4DIP, PDGFB, PDGFRA, PDGFRB, PDILT, PDK1, PER1, PGR, PHF1, PHF6, PIK3C2A, PIK3C2B, PIK3C2G, PIK3CA, PIK3CB, PIK3CG, PIK3R1, PIK3R2, PIK3R3, PIP5K1A, PKD1L2, PKHD1, PLAC8, PLAG1, PLCB1, PLCG1, PLCG2, PLK1, PLXNA1, PLXNB2, PMS1, PMS2, POLD1, POLE, POLQ, POLR2B, POM121, POM121L12, POT1, POTEG, POU2AF1, PPARG, PPM1D, PPP1R17, PPP2R1A, PPP6C, PRAM1, PRDM1, PRDM16, PREX2, PRF1, PRKAA1, PRKAR1A, PRKCB, PRKCI, PRKDC, PRKN, PRRX1, PRX, PSG2, PSIP1, PSMB1, PSMB5, PTCH1, PTCH2, PTEN, PTGS1, PTGS2, PTK2, PTPN11, PTPN13, PTPN2, PTPRB, PTPRD, PTPRF, PTPRJ, PTPRK, PTPRO, PTPRT, PTPRU, RAB35, RAC1, RAC2, RAD21, RAD50, RAD51, RAD51B, RAD51C, RAD51D, RAD54B, RAF1, RANBP2, RARA, RASA1, RASGRP1, RB1, RBL1, RBM10, RECQL4, REL, RELN, RET, RFC1, RGS3, RHEB, RHOA, RHOH, RHOT1, RICTOR, RINT1, RIT1, RNASEL, RNF213, RNF43, ROBO1, ROBO2, ROBO3, ROCK1, ROS1, RPGR, RPL22, RPS6KB1, RPTOR, RSPO2, RSPO3, RUNX1, RUNX1T1, RUNX2, RXRA, RYR1, RYR2, SBDS, SCUBE2, SDHA, SDHAF2, SDHB, SDHC, SDHD, SEC31A, SEMA3A, SEMA3E, SEMA6A, SERP2, SERPINA7, SERPINB3, SERPINB4, SETBP1, SETD2, SETDB1, SF1, SF3A1, SF3A3, SF3B1, SFPQ, SGCZ, SH3PXD2A, SHH, SI, SIN3A, SLC16A1, SLC1A2, SLC22A16, SLC22A2, SLC22A3, SLC34A2, SLC67A1, SLCO1B3, SLIT1, SLIT2, SLX4, SMAD2, SMAD3, SMAD4, SMARCA4, SMARCB1, SMARCE1, SMC1A, SMC1B, SMO, SMURF2, SNCAIP, SNTG1, SNX29, SOD2, SOS1, SOX10, SOX17, SOX2, SOX9, SPEN, SPOP, SPRR3, SPSB4, SPTA1, SRC, SRD5A2, SRGAP1, SRGAP3, SRSF2, SRSF7, SSX1, STAG1, STAG2, STAT1, STAT3, STAT5A, STK11, SUCLG1, SUCLG2, SUFU, SULT1A1, SUZ12, SVEP1, SYK, SYNCRIP, SYNE1, TAF1, TAF15, TAF1L, TAL1, TBL1XR1, TBX15, TBX22, TBX3, TCERG1, TCF12, TCF3, TCF4, TCF7L2, TCL1A, TCP11, TEC, TENM3, TENT5C, TERT, TET2, TFDP1, TFDP2, TFE3, TGFBR1, TGFBR2, TGFBR3, TGM2, THBS1, THBS2, THRAP3, TJP1, TLE1, TLL2, TLR4, TLX3, TMEM127, TMEM132D, TMPRSS2, TNFAIP3, TNN, TNPO1, TOP1, TOP2A, TOP2B, TP53, TP53BP1, TP63, TP73, TPM3, TPR, TRAF5, TRERF1, TRIM24, TRIM58, TRIO, TRPC5, TRRAP, TSC1, TSC2, TSHR, TSHZ2, TSHZ3, TTF1, TTL, TUBA3C, TUBB3, TUSC3, TXNIP, TYMS, TYR, TYRP1, U2AF1, UBE2D2, UBR5, UGT1A1, UMPS, UPF3B, USH2A, USP6, USP8, VDAC2, VEGFA, VEZF1, VHL, VIM, WASF3, WDR90, WDTC1, WIPF1, WNK1, WNT5A, WSCD2, WT1, WWOX, WWP1, WWP2, XBP1, XPC, XPO1, XRCC1, XRCC2, XRCC3, YBX1, YY1AP1, ZBTB16, ZC3H11A, ZFHX3, ZFP36L1, ZFP36L2, ZFPM2, ZIC3, ZMAT3, ZNF217, ZNF384, ZNF521, ZNF638, ZNF750, ZNF804B, ZNF814

Column: 12672_2025_2725_MOESM1_ESM.xlsx-cnv_gain_barplot_HGSCvsNonHGSC-Unnamed_0; 12672_2025_2725_MOESM1_ESM.xlsx-cnv_gain_barplot_LNvsOther_58vs-Unnamed_0; 12672_2025_2725_MOESM1_ESM.xlsx-cnv_gain_barplot_LN_PlantingvsO-Unnamed_0; 12672_2025_2725_MOESM1_ESM.xlsx-cnv_gain_barplot_LN_PlantingvsP-Unnamed_0; 12672_2025_2725_MOESM1_ESM.xlsx-cnv_gain_barplot_PlantingvsOthe-Unnamed_0; and 1 more
Genes (85): AKT1, AKT2, AKT3, ASXL1, ATM, ATR, AURKA, BRD4, CCND2, CCND3, CCNE1, CD274, CDK4, CDK6, CDKN1A, CDKN1B, CDKN2B, CDKN2C, CEBPA, CHEK1, CSF1R, CUL3, DAXX, DDR1, DDR2, DICER1, EGFR, EMSY, ERBB2, ERCC1, ERCC5, ERRFI1, ESR1, EXT1, FANCF, FAT1, FGFR3, FH, FOXP1, GNAS, GRM3, HGF, IDH1, IFNGR1, IRS2, JAK2, KDM5A, KEAP1, KRAS, MAF, MCL1, MITF, MRE11, MYC, NBN, NFE2L2, NFKBIA, NOTCH3, NTRK1, PARP1, PCK1, PDCD1LG2, PDGFRB, PDK1, PIK3CA, PRDM1, PRKAR1A, PTPRD, RAD51B, RAD52, RECQL, RECQL4, RICTOR, SDHA, SDHD, SLX4, SMARCA4, SMARCB1, SOX2, SOX9, SRC, TCF7L2, TNFAIP3, TOP1, ZMAT3

Column: 12672_2025_2725_MOESM1_ESM.xlsx-cnv_loss_barplot_HGSCvsNonHGSC-Unnamed_0; 12672_2025_2725_MOESM1_ESM.xlsx-cnv_loss_barplot_LNvsOther_58vs-Unnamed_0; 12672_2025_2725_MOESM1_ESM.xlsx-cnv_loss_barplot_LN_PlantingvsO-Unnamed_0; 12672_2025_2725_MOESM1_ESM.xlsx-cnv_loss_barplot_PlantingvsOthe-Unnamed_0; 12672_2025_2725_MOESM1_ESM.xlsx-cnv_loss_barplot_TMBlowvsTMBhig-Unnamed_0
Genes (9): CDH1, CDKN2A, CDKN2B, DOT1L, FAS, NF1, PDCD1, SERPINB4, SMAD2

Column: 12672_2025_2725_MOESM1_ESM.xlsx-snv_barplot_HGSCvsNonHGSC_89vs1-Unnamed_0; 12672_2025_2725_MOESM1_ESM.xlsx-snv_barplot_LNvsOther_58vs41-Unnamed_0; 12672_2025_2725_MOESM1_ESM.xlsx-snv_barplot_LN_PlantingvsOther-Unnamed_0; 12672_2025_2725_MOESM1_ESM.xlsx-snv_barplot_PlantingvsOther_92v-Unnamed_0; 12672_2025_2725_MOESM1_ESM.xlsx-snv_barplot_LowvsHigh_92vs5-Unnamed_0
Genes (282): ABCA13, ABL1, ACIN1, ACTB, ACVR1B, AFF2, AFF3, AKT1, AKT3, ALK, AMER1, APC, AR, ARAF, ARHGAP35, ARID1A, ARID1B, ARID2, ASXL1, ATM, ATP2B3, ATR, ATRX, AXIN1, AXL, BAP1, BARD1, BAZ2B, BBS9, BCL11A, BCOR, BLM, BMPR1A, BRAF, BRCA1, BRCA2, BRD2, BRIP1, BRSK1, BTK, CASP8, CBL, CBLB, CCND2, CDA, CDC73, CDH1, CDH23, CDK13, CDK6, CDK8, CDKN1B, CDKN2A, CHD4, CHD8, CIC, CNTN5, CREBBP, CSF1R, CSMD3, CTCF, CTNNA1, CTNNB1, CYLD, DAXX, DICER1, DNAH6, DNMT3A, DPYD, DUSP22, DYSF, EGFR, ELAC2, ELF3, ELOC, EMSY, EP300, EPAS1, EPHA2, EPHA3, EPHA5, EPHB1, EPHB6, EPOR, ERBB2, ERBB4, ERCC1, ERCC3, ERCC4, ERCC5, ERG, ESR1, ETV6, EXT1, EZH2, F8, FANCD2, FANCE, FANCG, FANCM, FAT1, FAT2, FBXW7, FCRL4, FGF10, FGF14, FGF19, FGF6, FGFR1, FGFR2, FGFR3, FLT1, FLT3, FLT4, FNDC4, FOXA1, FOXL2, FUBP1, GALNT12, GNA13, GRIN2A, GRM3, H1-4, HDAC1, HDAC4, HGF, HNF1A, HNF1B, HOXD11, IDH1, IDH2, IGF1R, IKBKE, IKZF1, IL7R, INPP4B, IRS2, JAK1, JAK2, JAK3, KDM5A, KDM5C, KDR, KEAP1, KIT, KLF4, KMT2A, KMT2C, KRAS, LATS1, LCP1, LRP1B, MAF, MAGI2, MAP2K1, MAP2K2, MAP2K4, MAP3K1, MDM4, MECOM, MED12, MEF2B, MEN1, MET, MITF, MLH1, MMP11, MPL, MRE11, MS4A1, MSH2, MSH6, MSR1, MST1R, MTOR, MYD88, NBN, NF1, NF2, NFE2L2, NKX2-1, NOTCH1, NOTCH2, NOTCH3, NOTCH4, NRAS, NSD1, NTHL1, NTRK1, NTRK3, NUP93, OBSCN, OR11G2, PALB2, PARP1, PBRM1, PCK1, PDCD1LG2, PDE4DIP, PDGFRA, PDGFRB, PIK3C2B, PIK3CA, PIK3CG, PIK3R1, PIK3R2, PMS1, PMS2, POLD1, POLE, PPP1R17, PRKN, PTCH2, PTEN, PTPRD, PTPRT, RAC1, RAD51, RAD51C, RAD54L, RANBP2, RB1, RBL1, RBM10, RECQL, RECQL4, RET, RICTOR, RINT1, RNASEL, ROBO3, ROCK1, ROS1, RPGR, RPTOR, RUNX2, SDHA, SDHC, SDHD, SERPINB3, SETD2, SF3B1, SGCZ, SLC16A1, SLC22A16, SLC22A2, SLX4, SMAD4, SMARCA4, SMARCB1, SMO, SNCAIP, SOX10, SOX9, SPEN, SPOP, SRC, STAG2, STAT3, SUCLG1, TAF1, TBX3, TERT, TET2, TMPRSS2, TNFAIP3, TNFRSF14, TNN, TOP2A, TP53, TP53BP1, TP63, TP73, TSC1, TSC2, TYR, WRN, WT1, YAP1, ZFHX3, ZFP36L2, ZMAT3

Column: 12672_2025_2725_MOESM1_ESM.xlsx-snv_barplot_LN_PlantingvsPlanti-Unnamed_0
Genes (281): ABCA13, ABL1, ACIN1, ACTB, ACVR1B, AFF2, AFF3, AKT1, AKT3, ALK, AMER1, APC, AR, ARAF, ARHGAP35, ARID1A, ARID1B, ARID2, ASXL1, ATM, ATP2B3, ATR, ATRX, AXIN1, AXL, BAP1, BARD1, BAZ2B, BBS9, BCL11A, BCOR, BLM, BMPR1A, BRAF, BRCA1, BRCA2, BRD2, BRIP1, BRSK1, BTK, CBL, CBLB, CCND2, CDA, CDC73, CDH1, CDH23, CDK13, CDK6, CDK8, CDKN1B, CDKN2A, CHD4, CHD8, CIC, CNTN5, CREBBP, CSF1R, CSMD3, CTCF, CTNNA1, CTNNB1, CYLD, DAXX, DICER1, DNAH6, DNMT3A, DPYD, DUSP22, DYSF, EGFR, ELAC2, ELF3, ELOC, EMSY, EP300, EPAS1, EPHA2, EPHA3, EPHA5, EPHB1, EPHB6, EPOR, ERBB2, ERBB4, ERCC1, ERCC3, ERCC4, ERCC5, ERG, ESR1, ETV6, EXT1, EZH2, F8, FANCD2, FANCE, FANCG, FANCM, FAT1, FAT2, FBXW7, FCRL4, FGF10, FGF14, FGF19, FGF6, FGFR1, FGFR2, FGFR3, FLT1, FLT3, FLT4, FNDC4, FOXA1, FOXL2, FUBP1, GALNT12, GNA13, GRIN2A, GRM3, H1-4, HDAC1, HDAC4, HGF, HNF1A, HNF1B, HOXD11, IDH1, IDH2, IGF1R, IKBKE, IKZF1, IL7R, INPP4B, IRS2, JAK1, JAK2, JAK3, KDM5A, KDM5C, KDR, KEAP1, KIT, KLF4, KMT2A, KMT2C, KRAS, LATS1, LCP1, LRP1B, MAF, MAGI2, MAP2K1, MAP2K2, MAP2K4, MAP3K1, MDM4, MECOM, MED12, MEF2B, MEN1, MET, MITF, MLH1, MMP11, MPL, MRE11, MS4A1, MSH2, MSH6, MSR1, MST1R, MTOR, MYD88, NBN, NF1, NF2, NFE2L2, NKX2-1, NOTCH1, NOTCH2, NOTCH3, NOTCH4, NRAS, NSD1, NTHL1, NTRK1, NTRK3, NUP93, OBSCN, OR11G2, PALB2, PARP1, PBRM1, PCK1, PDCD1LG2, PDE4DIP, PDGFRA, PDGFRB, PIK3C2B, PIK3CA, PIK3CG, PIK3R1, PIK3R2, PMS1, PMS2, POLD1, POLE, PPP1R17, PRKN, PTCH2, PTEN, PTPRD, PTPRT, RAC1, RAD51, RAD51C, RAD54L, RANBP2, RB1, RBL1, RBM10, RECQL, RECQL4, RET, RICTOR, RINT1, RNASEL, ROBO3, ROCK1, ROS1, RPGR, RPTOR, RUNX2, SDHA, SDHC, SDHD, SERPINB3, SETD2, SF3B1, SGCZ, SLC16A1, SLC22A16, SLC22A2, SLX4, SMAD4, SMARCA4, SMARCB1, SMO, SNCAIP, SOX10, SOX9, SPEN, SPOP, SRC, STAG2, STAT3, SUCLG1, TAF1, TBX3, TERT, TET2, TMPRSS2, TNFAIP3, TNFRSF14, TNN, TOP2A, TP53, TP53BP1, TP63, TP73, TSC1, TSC2, TYR, WRN, WT1, YAP1, ZFHX3, ZFP36L2, ZMAT3
